Paper: PMC13596711
Gene lists read by software from the paper's tables and supplementary files (Rummagene). Names were converted to human gene symbols, whatever the organism studied; row order is not kept.

Column: jciinsight-11-207552-s309.pdf-0-Gene_Name
Genes (17): ADAM12 ADAM17 ADAM19 BGN FBLN1 FBN1 LUM MMP2 MMP7 NID1 SPARC THBS1 THBS2 THBS3 TIMP1 TIMP3 VCAN
